Paper: PMC6944231
Gene lists read by software from the paper's tables and supplementary files (Rummagene). Names were converted to human gene symbols, whatever the organism studied; row order is not kept.

Column: 155278_2_supp_424237_q0q2ms.xlsx-Sheet1-Supplementary_table_4_The_list_of_postsynaptic_density_proteins
Caption: Supplementary Table 4
Genes (22): BAIAP2, GRIA2, SHANK2, DLGAP2, SYNPO, GRIA4, GRIA3, GRIA1, GRIN2B, HOMER2, GRIN2A, GRIN1, SHANK3, SHANK1, HOMER3, DLG2, DLGAP3, DLGAP1, DBN1, HOMER1, DLG3, DLGAP4

Column: zjw128.nxml--Gene_name
Caption: 2C, and the top 20 proteins with the largest fold change are listed in **Table I**  The top 10 decreased and top 10 increased proteins showing the largest changes in ADCPLX1HPRT1ATP5JFAHGNG3BCAS1GAP43ORM1CPLX2APOC3HRCJPH2CD44GFAPSPARCHSPB6FAM184AITGA3COLEC12ICAM1
Genes (20): GFAP, SPARC, CPLX1, GAP43, ITGA3, HPRT1, ATP5PF, HSPB6, CPLX2, APOC3, COLEC12, GNG3, ORM1, FAM184A, JPH2, ICAM1, BCAS1, CD44, FAH, HRC
